Gene lists read by software from the paper's tables and supplementary files (Rummagene). Names were converted to human gene symbols, whatever the organism studied; row order is not kept.

Genes (31): COPZ2 XKR6 TRPM3 HOXC9 ASPG ARL10 MRPS35 HOXC4 STAG1 HOXA5 HOXC10 AOPEP EMC2 CALCR GABRE HOXA7 HOXB6 UGT8 ITFG2 MYO5C GRM8 FARP1 CHM NDUFB9 HOXA10 TENM4 HOXB4 THEM6 HOXB8 HOXC11 HOXB3
Column: Table_1.xlsx-Molecules-ENSEMBL_ID; Table_1.xlsx-Molecules-Gene_name
Caption: that belong to the same chromosome. Furthermore, they belong to the same cytoband ( **Supplementary Material S6**)  Molecular features of microRNAs and genes of the 33 cancer-shared interactions  Click here for additional data file

Paper: PMC9354686
